Paper: PMC9761989
Gene lists read by software from the paper's tables and supplementary files (Rummagene). Names were converted to human gene symbols, whatever the organism studied; row order is not kept.

Column: 12575_2022_187_MOESM11_ESM.xlsx-Sheet1-Table_S3_Univariate_cox_regression_for_senescence-related_genes
Caption: information of TCGA-LIHC samples with survival information and excluding patients with survival time < **3**  Additional file 11: Table S3. Univariate cox regression for senescence-related genes
Genes (109): CBX8, TFDP1, LMNB1, MAPKAPK5, E2F2, AGO3, NBN, CXCL8, LIMS1, E2F1, HMGA2, CHEK1, RNF2, MIF, UBE2E1, CDKN2A, H3-3A, ABL1, AGO1, ANAPC7, NUP62, H4C8, TERF1, HMGA1, AGO4, POT1, EHMT2, CDKN2C, NSMCE2, UBE2D1, RBBP4, H2AX, TXN, MAGEA2, CDC16, WRN, PHC2, ZMIZ1, HRAS, MAPK3, H3C15, EEF1E1, SLC30A10, RBBP7, CCNA2, FOXM1, YBX1, H2AZ1, UBB, CGAS, PRKCD, TFDP2, BMPR1A, SCMH1, MAPK7, MAPKAPK2, H2AB1, ATR, NEK6, PNPT1, CDK1, CDC26, ANAPC5, CDK4, IGF1R, BMI1, MOV10, H2BC8, PRMT6, UBE2C, ZMPSTE24, EP400, ASF1A, BRCA2, ANAPC1, ACD, CDKN2B, IFNB1, CBX4, RSL1D1, UBC, CCNE2, NPM1, UBE2S, H2AZ2, EZH2, EED, ING2, CDC27, MAPK1, CBX2, CDC23, SERPINE1, CDKN2D, CBX6, BCL6, ETS2, E2F3, VASH1, RELA, ANAPC4, RWDD1, MAGEA2B, RBL1, SUZ12, FBXO5, MRE11, ANAPC10, CDK2

Column: 12575_2022_187_MOESM9_ESM.xlsx-GOBP_CELL_AGING-GOBP_CELL_AGING_v7_5_1
Caption: "GOBP_REGULATION_OF_CELL_AGING" and "REACTOME_CELLULAR_SENESCENCE" and found that senescence-related genomes were significantly activated in HCC (Table S**1**)  Additional file 9: Table S1. Senescence-Related Genes in three gene sets
Genes (114): EEF1E1, KAT5, SPI1, MAPK11, SMC5, MAPK10, WRN, B2M, ERCC1, CTC1, BCL2, PLA2R1, MNT, PRKCD, HRAS, MAPK14, BRCA2, PLK2, AKT3, MARCHF5, MAPK9, ABI3, CALR, H2AX, ZKSCAN3, TERF2, ULK3, MAP2K3, OPA1, VASH1, ZMPSTE24, MAGEA2B, CITED2, CDK6, PDCD4, ECRG4, CDK2, TP53, SOD1, FBXO5, NUAK1, CDKN2B, CDKN1B, MAP2K7, MAP3K5, CHEK2, YPEL3, MAPK8, RBL1, ABL1, LIMS1, WNT16, FZR1, HMGA2, ARG2, BMPR1A, MAP3K3, CDK1, PAWR, ATM, FOXM1, HMGA1, YBX1, NSMCE2, TWIST1, TBX3, CHEK1, MAGEA2, ZMIZ1, SMC6, SLC30A10, ID2, CDKN2A, NUP62, SERPINE1, MAP2K1, CDKN1A, ATR, SRF, MORC3, NEK4, MME, HLA-G, BMAL1, NPM1, MAP2K4, MIF, NEK6, SIRT1, ING2, MAPKAPK5, IGF1R, TP63, RWDD1, TERT, KAT6A, ROMO1, DNAJA3, RSL1D1, PRELP, PNPT1, BGLAP, ZNF277, WNT1, PRMT6, PTEN, TBX2, KIR2DL4, PML, MAP2K6, BCL6, LMNA, CGAS, NOX4

Column: 12575_2022_187_MOESM9_ESM.xlsx-GOBP_REGULATION_OF_CELL_AGING-GOBP_REGULATION_OF_CELL_AGING_v7_5_1
Genes (45): TERF2, BMAL1, EEF1E1, FZR1, YBX1, NEK6, MARCHF5, TWIST1, CDK6, NUAK1, PLK2, FBXO5, FOXM1, YPEL3, HMGA2, PNPT1, PAWR, ZKSCAN3, AKT3, B2M, RBL1, BCL6, ARG2, MAP3K3, ING2, ABL1, SLC30A10, ABI3, MIF, TERT, SIRT1, HLA-G, TBX2, VASH1, RSL1D1, LMNA, BMPR1A, ZMPSTE24, PTEN, KIR2DL4, TP53, CGAS, WNT1, ZNF277, NEK4

Column: 12575_2022_187_MOESM9_ESM.xlsx-REACTOME_CELLULAR_SENESCENCE-REACTOME_CELLULAR_SENESCENCE_v7_5_1
Genes (193): H4C8, CDC26, E2F2, HMGA1, IL1A, ASF1A, H4C15, MDM2, HIRA, RELA, RPS6KA3, H1-4, JUN, H3C12, RING1, H1-3, STAT3, H2BC12L, H2BC8, MINK1, NBN, H2BC3, ERF, H2AC20, CDK6, MAPK14, EZH2, CCNA2, CDKN2A, H2AC7, H3C6, E2F1, H2AB1, H2BC26, CCNE1, IL6, H1-0, H2AZ2, RB1, MAPKAPK2, CABIN1, CDC27, UBE2E1, ANAPC2, MOV10, KAT5, MAP2K7, H2BC12, SP1, H2BC11, H3C8, PHC1, UBB, ANAPC11, CDKN1B, TNRC6C, H2AJ, H2BC6, RPS6KA1, EHMT1, CBX2, H4C3, H4C13, RBBP4, FOS, H3C14, H4C1, H1-5, H2BC4, H3C11, NFKB1, TNRC6A, CCNA1, EHMT2, H3C1, RAD50, CDK4, ANAPC4, H2AC8, H4C5, TERF1, ANAPC15, MAP4K4, AGO1, H4C4, H4C12, ETS1, UBE2C, ETS2, RNF2, TERF2, CCNE2, H3C3, H1-1, CDKN2B, H3C2, H2BC17, VENTX, H3-3A, IGFBP7, UBA52, H2AC6, MAPK1, H2BC21, TXN, H3-3B, CEBPB, H3C4, MAPK8, MAP3K5, CXCL8, H4C2, MAPK11, H2BC15, H4C6, SCMH1, EP400, ID1, ANAPC10, H2AC14, TERF2IP, TFDP2, H2AX, PHC3, H2BC5, TINF2, MAPK7, IFNB1, RPS27A, RPS6KA2, ACD, H2BC1, EED, H3C13, UBE2D1, UBE2S, FZR1, CDC16, MAPK10, HMGA2, H3C10, MRE11, CDKN1A, MAP2K3, CBX6, CDK2, H2BC9, MAPKAPK3, MAP2K6, TP53, MDM4, TNIK, H4C14, LMNB1, H2AC4, CBX8, ANAPC7, MAPK9, MAP2K4, H2AZ1, RBBP7, PHC2, H4C9, ANAPC5, CDC23, TNRC6B, POT1, UBC, H3C15, TFDP1, E2F3, KDM6B, MAPKAPK5, H2BC13, SUZ12, CDKN2D, H3C7, ANAPC16, H2BC14, AGO3, H4C11, CBX4, H2BC7, ANAPC1, H1-2, AGO4, BMI1, H2BC10, CDKN2C, MAPK3, H3-4, ATM, UBN1

Column: 12575_2022_187_MOESM10_ESM.xlsx-Sheet1-Table_S2_Difference_analysis_between_normal_and_tumor_groups_of_LIHC
Caption: in text form, the genes in the gene set were extracted, and we got **2**  Additional file 10: Table S2. Difference analysis between normal and tumor groups of LIHC
Genes (124): MORC3, SIRT1, MAP3K5, IFNB1, ETS2, KDM6B, TXN, AKT3, CDKN2A, BGLAP, H2AC8, VENTX, ATM, E2F1, NSMCE2, H2BC13, EZH2, STAT3, RPS27A, MAP2K3, H1-0, PRKCD, H2AJ, H4C14, FOS, H2BC17, MAPK3, CBX2, IL6, CCNA2, WRN, H3C6, EHMT2, H4C6, CCNA1, PLA2R1, MAPK10, PTEN, TNIK, E2F2, SMC5, H2BC9, ID1, FOXM1, H1-4, CITED2, CCNE2, H3C13, CCNE1, HMGA1, MAPK8, H2AZ1, MAPKAPK2, CBX8, NPM1, ANAPC10, KIR2DL4, CDK1, CHEK2, H4C12, ID2, H4C8, CHEK1, BCL2, MAPK11, BMAL1, PHC1, ANAPC7, KAT6A, H3C2, LMNA, ETS1, H4C9, H1-5, H3C3, SPI1, ZKSCAN3, CDK4, H3C10, PLK2, SOD1, WNT16, PRMT6, CBX4, SERPINE1, H3C14, ANAPC11, UBE2C, RBL1, H2AX, IL1A, CDKN2B, MARCHF5, JUN, ULK3, CDKN2C, NUAK1, PRELP, H3C15, H3C12, MAP4K4, NFKB1, UBE2S, ROMO1, ECRG4, H2AC6, LMNB1, BRCA2, H4C5, H2BC7, H2BC8, H2BC11, H2BC15, HRAS, H2BC12, H1-2, AGO3, NOX4, TERT, H4C4, H2BC6, MAP2K1, MAP2K4, TERF2IP
